Source: Rummagene, which extracts columns of genes from supplementary tables. Genes are given as human symbols even where the study used another organism, and not in the table's order.

Genes (5): ITGB3 CD4 CEACAM5 CD8A CD14
Column: ar1706.nxml--mAb
Caption: the RA patients, which is consistent with these earlier observations. The data in Table **2**  Microparticle numbers in synovial fluid from patients with arthritic jointsCD4CD8CD14CD20CD61Glycophorin ACD66e

Paper: PMC1174949
